Gene lists read by software from the paper's tables and supplementary files (Rummagene). Names were converted to human gene symbols, whatever the organism studied; row order is not kept.

Genes (7): CD4, CD8A, CR2, FCER2, FOXP3, HNF1A, LAMP3
Column: 41598_2024_64980_MOESM1_ESM.docx-1-Antibody

Paper: PMC11250816
